Gene lists read by software from the paper's tables and supplementary files (Rummagene). Names were converted to human gene symbols, whatever the organism studied; row order is not kept.

Genes (1774): ABCA5 ABCB4 ABCB8 ABCC8 ABCD2 ABHD10 ABHD2 ABLIM1 ABRA ACAA2 ACAD10 ACADS ACAT1 ACBD5 ACE2 ACO1 ACO2 ACOT1 ACOT11 ACOT13 ACOT9 ACSBG1 ACSM3 ACSS2 ACTN2 ACYP1 ACYP2 ADAM11 ADAM22 ADAM23 ADAM28 ADAMTS6 ADAMTSL5 ADCK1 ADCY4 ADCY5 ADCY6 ADCY9 ADCYAP1R1 ADGRB2 ADGRG1 ADM2 ADORA2A ADORA2B ADPRHL1 ADRA2C ADRB1 ADSS1 AFAP1L1 AFG1L AFMID AGAP5 AGL AIFM1 AIFM2 AIMP2 AJM1 AK1 AK4 AKAP1 AKAP19 AKAP6 ALAD ALAS2 ALDH4A1 ALDH5A1 ALDOA ALDOC ALKAL2 ALKBH1 ALPK2 ALPK3 ALS2CL AMER1 AMH AMPH ANAPC10 ANG ANGEL1 ANGPTL7 ANK1 ANK2 ANK3 ANKRD2 ANKRD26 ANKRD36C ANKRD46 ANKRD65 ANKRD9 ANO5 ANO7 APBB1 APOA1 APOB APOBEC2 APOO APPL1 APTX AQP4 AQP7 ARFGEF3 ARHGAP32 ARHGAP44 ARHGDIG ARHGEF28 ARHGEF3 ARK2N ARMC2 ARMCX2 ART3 ARV1 AS3MT ASB10 ASB11 ASB15 ASB2 ASB5 ASB8 ASGR2 ASIC3 ASPG ASXL3 ATAD1 ATF7IP2 ATG10 ATG2B ATP1A2 ATP1A3 ATP2A2 ATP5F1C ATP5IF1 ATP5MC1 ATP5MC3 ATP5MJ ATP5PB ATP5PD ATP5PO ATP6V0E2 ATP6V1C2 ATP6V1D ATP8A1 ATP8B3 ATPAF1 ATXN7 AUH AURKA AURKC AVPR2 AZGP1 B3GALT2 B4GALNT3 B4GALT6 B4GAT1 BAALC BABAM2 BAG3 BAIAP2L1 BAIAP3 BAMBI BBS1 BCKDHB BCL11A BCL7A BCO2 BCOR BDH1 BEND5 BEND7 BEX1 BEX2 BHMT2 BKGD BLM BLTP3A BMERB1 BMP5 BMP8A BNIP1 BNIP3 BOLA3 BRSK1 BTBD10 BTBD8 BTNL9 BYSL BZW2 C10orf71 C11orf21 C11orf91 C14orf180 C16orf46 C19orf18 C1GALT1C1 C1QTNF9 C1orf105 C1orf53 C1orf74 C21orf58 C2CD4C C3orf18 C3orf52 C4orf33 C5orf46 C5orf58 C5orf63 C8G CA1 CA4 CA8 CACFD1 CACNA1A CACNA1C CACNA2D1 CACNA2D3 CACNB2 CADM1 CADM4 CALHM5 CALML4 CAMK2A CAMK2B CAMK2D CAND2 CAP2 CAPN12 CARD9 CASP6 CASQ1 CASQ2 CAST CASZ1 CATSPERG CATSPERT CAV3 CAVIN4 CBARP CBX2 CBX8 CCDC141 CCDC144A CCDC154 CCDC181 CCDC184 CCDC191 CCDC69 CCDC74A CCDC85C CCDC93 CCDC9B CCL11 CCL19 CCNE1 CCNE2 CCNJL CCR10 CD1D CD300LG CD55 CDA CDC23 CDC6 CDCA2 CDH13 CDH2 CDIN1 CDK14 CDK18 CDK2AP2 CDYL CEACAM1 CEBPG CELSR2 CENPA CENPL CENPV CEP57L1 CEP63 CEP70 CES2 CES4A CETN3 CFAP44 CFAP58 CFAP61 CFAP68 CFAP70 CFL2 CGRRF1 CHAC2 CHCHD3 CHGB CHIC1 CHRM2 CHRNA1 CHRNA5 CHRNE CHST6 CHST9 CIBAR1 CILP CIMAP3 CISH CKMT2 CLCN2 CLCN4 CLEC16A CLGN CLHC1 CLIC3 CLIC5 CLIC6 CLOCK CLSPN CLUH CLYBL CMC2 CMC4 CMKLR2 CMSS1 CMTM4 CMYA5 CNFN CNKSR1 CNNM4 CNOT4 COA1 COA8 COBL COL22A1 COL23A1 COL4A6 COL9A1 COLQ COP1 COPS3 COQ10A COQ3 COQ8A COQ9 CORIN CORO6 COX17 COX20 COX5A COX6A2 COX7A1 COX7A2 COX7B CPAMD8 CPAP CPEB4 CPLX3 CPN2 CPNE4 CPT1B CPT2 CPTP CRACR2B CRADD CRAMP1 CREB5 CRELD1 CRIP3 CRLS1 CRPPA CRTAM CRYM CS CSDC2 CSF3 CSRNP3 CSRP3 CST2 CSTF2 CSTPP1 CTNNA3 CTSG CTXND1 CUL1 CWC27 CXADR CYB5R1 CYC1 CYCS CYP2J2 CYP39A1 CYP46A1 CYP4B1 CYSLTR2 DACH1 DAND5 DAPK2 DAPL1 DBNDD1 DBNDD2 DCUN1D2 DCUN1D5 DDO DDX43 DECR1 DEMA1 DENND1B DENND2C DENND5B DGKI DGLUCY DHODH DHRS11 DHRS7C DHX35 DIO2 DIPK1C DIRAS1 DIS3L DKK3 DLD DLG2 DLST DMAC2 DMD DMGDH DMKN DMPK DMTN DNAH14 DNAJA4 DNAJB5 DNAJC15 DNAJC19 DNAJC24 DNAJC28 DNAJC30 DNAJC6 DNASE1L1 DND1 DNHD1 DNM1L DNM3 DOC2A DOCK3 DOK7 DPF3 DPH2 DPH7 DPY19L2 DPY19L4 DPYSL4 DRC12 DRC4 DSG2 DSP DST DTNA DTWD2 DUOX1 DUSP15 DUSP19 DUSP26 DUSP3 DUSP5 DYNC1I1 DYNC1LI1 EBP ECHDC3 ECHS1 ECI2 ECSIT ECT2L EEF1A2 EEF2KMT EFCAB7 EFHC2 EFNA1 EFNA5 EFR3B EGF EGLN3 EGR4 EHD3 EIF1AY EIF1B EIF2B3 EIF3C EIF3CL EIF5B ELAC1 ELANE ELF4 ELFN1 ELOC EMC6 EMCN EMILIN3 EML1 ENAM ENO3 ENTPD2 ENTPD3 ENTREP1 EOLA1 EOLA2 EPB41 EPB41L4A EPB41L4B EPG5 EPHA4 EPM2A EPN3 EPRS1 ERBB4 ERC1 ERCC8 ERMP1 ESRRA ESRRB ESRRG ETFA ETFB ETFDH ETNK2 ETNPPL ETV1 ETV4 EXD3 EXOC6B EXTL1 EYA1 EYA4 F2RL3 F8 FABP3 FAHD2A FAHD2B FAM110C FAM124B FAM131C FAM135A FAM162A FAM177A1 FAM219A FAM221A FAM222A FAM222B FAM227A FAM227B FAM229B FAM241A FAM24B FAM47E FAN1 FBN2 FBXL14 FBXL17 FBXL22 FBXL8 FBXO16 FBXO32 FBXO40 FBXO48 FBXW11 FBXW4 FCGR3B FCN3 FERMT1 FGF1 FGF12 FGF13 FGF14 FGF9 FGGY FH FHL2 FHOD3 FILIP1 FITM1 FITM2 FKBP2 FKBP3 FKBPL FKTN FLNC FMC1 FN3K FNDC1 FNDC5 FRAS1 FRMD3 FRMD5 FSD2 FXYD1 FYB2 G0S2 GABPB2 GABRA4 GABRB3 GADD45A GADD45G GAL3ST3 GALNT17 GALNT18 GALNT5 GARIN1A GAS2 GATA4 GBE1 GCAT GCK GCOM1 GCSH GDNF GDPGP1 GFM2 GFPT1 GFRA3 GHITM GIPR GJA1 GJA3 GKAP1 GLIS1 GLRB GLRX2 GMPR GNAZ GNB1L GNB3 GNG7 GNPDA2 GOLGA4 GOLGA6L9 GOLGA8B GOT1 GOT2 GPAM GPAT3 GPBAR1 GPC1 GPD1 GPD1L GPR132 GPR135 GPR137C GPR155 GPR22 GPR27 GPR3 GPR85 GPSM1 GPT GPT2 GRB14 GREB1L GRIN2A GRK4 GSE1 GTF2E2 GTF2IRD2 GXYLT2 GYG1 GYS1 H1-4 H2BC21 H2BC5 H3C6 H4C8 HABP4 HACD1 HADH HADHB HAMP HAND1 HAND2 HAPLN1 HCN2 HCN3 HDAC8 HDIP1 HEBP2 HECTD4 HELLS HEMGN HES1 HEY1 HHAT HHATL HIGD1A HIGD1B HIPK2 HIRA HJV HK3 HLTF HMCN2 HMGB3 HMGCLL1 HMGCS2 HOGA1 HOMER1 HOMER2 HOOK2 HOPX HOXB3 HP HPN HPR HRC HS3ST3A1 HS6ST1 HSD11B1 HSDL2 HSF1 HSF2 HSPA2 HSPA4 HSPA9 HSPB3 HSPB8 HTATSF1 HYAL1 HYAL2 IDH2 IDH3A IFIT2 IFT122 IFT140 IFTAP IGHMBP2 IGIP IGSF22 IL6 ILDR2 INHBB INPP5J INSYN1 INTS6L INTS8 INTU IP6K3 IQCJ-SCHIP1 IRGQ IRX4 ISCA2 ISLR2 ISM1 ISOC1 ITGA6 ITGA7 ITGAE ITGB1BP2 ITPKA ITPR3 ITPRIPL1 JAK2 JMJD7 JPH1 JPH2 JRK JUP KALRN KANK1 KATNAL1 KATNB1 KBTBD12 KBTBD13 KBTBD8 KCNA2 KCNA5 KCND2 KCNF1 KCNH2 KCNIP2 KCNJ12 KCNJ3 KCNJ4 KCNK1 KCNN3 KIAA1549 KIF1A KIF1C KIF21A KIF22 KIF23 KIF26B KIF27 KIF2A KIF3A KIF5C KIFAP3 KIN KLC2 KLF12 KLF5 KLHDC8B KLHDC9 KLHL12 KLHL3 KLHL30 KLHL31 KLHL33 KLHL34 KLHL41 KPNA3 KRABD2 KRABD3 KRT8 L2HGDH L3MBTL1 LAD1 LAMB3 LAMP5 LAMTOR2 LAMTOR5 LAPTM4B LARGE1 LARP6 LASP1NB LCLAT1 LCN10 LCN12 LCN6 LDB3 LDHD LEF1 LGALS8 LIF LILRA1 LIMCH1 LINC02798 LLPH LMAN1L LMLN LMO7 LMOD2 LMOD3 LMTK2 LNX2 LONP1 LOXL2 LPAR3 LPAR5 LPIN1 LPL LRCH2 LRIF1 LRIG1 LRP2BP LRP4 LRP8 LRRC2 LRRC23 LRRC27 LRRC37A3 LRRC37B LRRC39 LRRC49 LRRC69 LRRC75A LRTOMT LRWD1 LSMEM1 LSMEM2 LSR LTF LY6G5C LYAR LYLDT1 LYNX1 LYPD1 LYRM7 MACROD1 MAFK MAGIX MAJIN MAL MAMSTR MAOA MAOB MAP10 MAP3K20 MAP4 MAP6D1 MAPK4 MAPK8IP3 MAPKAPK2 MAPKBP1 MAPRE3 MARK1 MARVELD2 MASP1 MAST4 MCC MCEE MCF2L MCM4 MCRIP2 MCTP2 MDH1 MED9 MEF2B MELTF MEMO1 MEOX1 METAP1 METTL23 METTL25 METTL2B MFN2 MGARP MGST3 MIA2 MICAL3 MIEF2 MINDY1 MISP3 MLF1 MLIP MLLT11 MLLT3 MLPH MLYCD MMACHC MME MMP15 MMP25 MOCOS MORN4 MOSPD1 MPC1 MPC2 MPP2 MPP3 MPP7 MPV17L MPV17L2 MRAS MRM1 MRM3 MROH7 MROH8 MSANTD3 MSI1 MSRB2 MSS51 MTERF2 MTERF3 MTIF2 MTIF3 MTLN MTUS2 MXD3 MYADML2 MYBL1 MYBPC1 MYBPC3 MYBPHL MYEF2 MYH14 MYH6 MYH7B MYL5 MYLK3 MYO16 MYO18A MYO18B MYOC MYOM1 MYOM2 MYOM3 MYOT MYOZ1 MYOZ2 MYOZ3 MYPN MYZAP NACA2 NACC2 NALCN NALF1 NALF2 NANOS1 NAP1L2 NAP1L3 NAPB NBEA NBPF10 NCAM1 NDC1 NDE1 NDNF NDRG4 NDUFA10 NDUFA12 NDUFA5 NDUFA6 NDUFA7 NDUFA8 NDUFA9 NDUFAB1 NDUFAF1 NDUFAF2 NDUFAF4 NDUFAF5 NDUFAF6 NDUFB1 NDUFB10 NDUFB11 NDUFB3 NDUFB4 NDUFB9 NDUFC1 NDUFS1 NDUFS2 NDUFS7 NDUFS8 NDUFV2 NDUFV3 NEBL NECAB1 NECAB3 NEDD1 NEDD4L NEK7 NEU3 NFS1 NHERF1 NHERF2 NHLRC2 NIBAN1 NINJ2 NIPAL3 NKD2 NKRF NKX2-5 NKX3-1 NME5 NMNAT1 NMRK2 NNT NOAZFP NOL3 NOMO1 NPAS2 NPIPA3 NPTXR NRAP NRTN NT5C3A NT5M NTN1 NUAK1 NUDT13 NUDT14 NUDT15 NUDT16L1 NUDT22 NUDT6 NUDT8 NUP210 NXPE3 NXPH3 OARD1 OAZ3 OBSCN OBSL1 OFD1 OGDH OPLAH OPTN ORC6 OSBP2 OSBPL1A OSBPL7 OSGIN1 OXCT1 OXSM P2RY2 P3H2 PABPC5 PACRG PACSIN1 PACSIN3 PAIP2B PAK6 PALM2AKAP2 PALMD PAM16 PARD6B PATJ PBLD PCBD1 PCBD2 PCBP4 PCDH19 PCDH20 PCDH7 PCDHB12 PCDHB14 PCDHB15 PCDHB4 PCDHGA2 PCLO PCNT PCNX1 PDCD5 PDE1C PDE3A PDE4DIP PDE6D PDE7A PDE8B PDHA1 PDHX PDIK1L PDK2 PDLIM3 PDLIM5 PDZD2 PDZRN3 PEBP4 PECR PENK PERM1 PERP PEX11B PEX13 PFKFB2 PFKM PFKP PGAM2 PGAP4 PGBD1 PGBD5 PGM1 PGM5 PGP PHF20L1 PHF6 PHF7 PIERCE2 PIF1 PIGN PIGW PIK3C2B PIK3R3 PILRB PINK1 PIWIL4 PJVK PKD1L1 PKIA PKP2 PLA2G4C PLAA PLAAT1 PLB1 PLCB4 PLCD3 PLCE1 PLCL1 PLCL2 PLEKHA6 PLEKHB1 PLEKHG4 PLEKHH2 PLEKHM3 PLGLB1 PLIN4 PLIN5 PLK1 PLK2 PLPP7 PNMT PNPLA2 PODXL PODXL2 POGLUT1 POLB POLR2D POLR3A POLR3E POLR3G POMGNT1 POMT1 POPDC1 POPDC2 POPDC3 PORCN PPARGC1A PPARGC1B PPBP PPFIA4 PPFIBP1 PPIF PPM1E PPM1J PPM1K PPP1R12B PPP1R13B PPP1R14C PPP1R16A PPP1R1A PPP1R1C PPP1R3A PPP1R3C PPP1R3D PPP1R9A PPP2R2A PPP2R2C PPP2R3A PPP2R3B PPP2R5A PRDM16 PRDX2 PRG4 PRH1 PRICKLE3 PRIM2 PRKAA2 PRKAB2 PRKACA PRKAR2B PRMT5 PRMT9 PROB1 PROCR PROK1 PROM1 PROSER1 PROX1 PRPF40B PRR16 PRR22 PRR3 PRRG3 PRRT3 PRSS53 PRTFDC1 PSMC1 PSMC3IP PSMD14 PSMD8 PTCD2 PTCD3 PTGDR2 PTGER3 PTGES2 PTGES3L PTGFRN PTGIR PTGR2 PTHLH PTP4A3 PTPN20 PTPN21 PTPN3 PTPN5 PTPRN PVR PYGB QPCT QRSL1 QTGAL RAB15 RAB17 RAB24 RAB33A RAB3A RAB4A RAB6B RAB9B RABGAP1L RAC3 RAD51C RAD52 RAD54B RAI2 RALGAPA1 RALGPS1 RALGPS2 RAMP1 RAP1GAP RAP1GAP2 RARB RASD1 RASL10B RBFOX1 RBKS RBM20 RBM24 RBP7 RBPMS2 RCAN2 RCC1 RCOR2 RD3L RDH13 REEP1 REP15 RETREG1 REXO2 RFESD RGN RHOD RHOF RHOT1 RIC3 RILPL1 RIMKLA RMDN1 RMI2 RNF122 RNF139 RNF150 RNF207 RNF208 RNF43 RNF8 RORB RORC RPAIN RPP14 RPP25L RPRML RRAD RRAGB RRM2 RRS1 RSAD2 RSKR RTN4IP1 RUNDC3B RWDD2B RWDD3 RYR2 S100A1 S100A12 SACS SAMD10 SAMD4A SAMM50 SANBR SARM1 SATB1 SAXO6 SBDS SCAPER SCN1B SCN4A SCN5A SCNN1D SCRN2 SCUBE2 SCX SDHA SDHB SEC61A2 SELE SEMA3E SEMA6D SENP3 SEPHS2 SEPSECS SERHL2 SERP2 SERPINA5 SETD3 SETD9 SEZ6L SGCA SGCD SGCG SGO2 SGPP2 SGSM1 SH2D2A SH2D3C SH3BGR SH3GL2 SH3RF2 SHC4 SHISA3 SHISA4 SHISAL1 SHLD3 SHROOM2 SHROOM4 SIK1 SIK3 SINHCAF SIPA1L2 SIRT4 SLAIN1 SLC12A7 SLC14A1 SLC16A1 SLC16A14 SLC16A7 SLC20A2 SLC22A5 SLC25A11 SLC25A12 SLC25A16 SLC25A23 SLC25A30 SLC27A6 SLC29A2 SLC2A11 SLC2A12 SLC2A4 SLC30A2 SLC30A3 SLC33A2 SLC35F2 SLC38A1 SLC38A3 SLC39A14 SLC41A1 SLC44A3 SLC45A1 SLC4A1 SLC4A3 SLC4A4 SLC5A1 SLC6A17 SLC6A8 SLC7A6 SLC8A1 SLCO5A1 SLIRP SLK SLMAP SLN SLX4 SLX9 SMAP1 SMC2 SMCO1 SMCO4 SMG7 SMIM10L1 SMIM10L2A SMIM10L2B SMIM30 SMIM5 SMPX SMYD1 SMYD2 SMYD4 SNAPC3 SNPH SNRPN SNTA1 SNURF SNX15 SNX7 SORBS1 SORBS2 SOX6 SOX7 SP6 SPA17 SPACA6 SPAG1 SPAG7 SPATC1L SPDL1 SPEG SPESP1 SPHKAP SPMIP1 SPMIP6 SPTB SPTBN5 SPX SRD5A1 SRL SRPK3 SRPX2 SRSF8 SSUH2 ST6GALNAC1 ST8SIA1 ST8SIA2 ST8SIA5 ST8SIA6 STAG3 STARD4 STAT4 STBD1 STK33 STRADB STRIP2 STRIT1 STXBP6 SUCLA2 SUCLG1 SULT1A2 SUPV3L1 SUV39H2 SV2B SVIL SVOP SWSAP1 SYCP2 SYN2 SYNDIG1 SYNJ2BP SYNM SYNPO SYNPO2L SYT13 SYT15 SYT7 TACC2 TAMM41 TARS1 TARS3 TATDN1 TBC1D19 TBC1D30 TBC1D4 TBC1D7 TBC1D8 TBX3 TBX5 TBXA2R TCAF2 TCEAL2 TCEANC TCF15 TCP11L2 TDRKH TDRP TEAD1 TECRL TEK TENM2 TESC TESK2 TET1 TFB1M TGFB2 TGM2 THAP10 THAP2 THAP4 THBS4 THNSL1 THSD4 THUMPD3 TIGD7 TIMELESS TIMM21 TIMM50 TIMM8A TIMM8B TLCD4 TLCD5 TLL1 TLL2 TM7SF2 TMC7 TMEFF1 TMEM102 TMEM116 TMEM139 TMEM177 TMEM178B TMEM182 TMEM223 TMEM38A TMEM38B TMEM44 TMEM63B TMEM63C TMEM71 TMEM79 TMOD1 TMOD2 TMT1B TNC TNFRSF10A TNFRSF12A TNFSF8 TNIK TNNI1 TNNT1 TOGARAM1 TOM1L2 TOMM40L TP53INP2 TPD52L1 TPSAB1 TRAK1 TRAK2 TRDN TRIM54 TRIM55 TRIM58 TRIM63 TRIP4 TRMT10B TRNP1 TRPC4 TRPC6 TRPT1 TRPV3 TSGA10 TSLIG3A TSLP TSNARE1 TSPAN12 TSPAN18 TSPAN9 TSPOAP1 TST TTC33 TTC39A TTC9 TTF1 TUB TUBA3D TUBA3E TUBA4A TUBA8 TUSC3 TVP23B TXLNB TYRP1 UBE2QL1 UBE2T UBE3D UBFD1 UBN2 UBR3 UCHL3 UCMA UNC45B UQCC2 UQCC5 UQCRC1 UQCRC2 UQCRFS1 UQCRH UROS USF1 USP13 USP2 USP28 USP35 USP46 VAT1L VCF2 VCPKMT VDAC1 VDAC2 VDAC3 VEGFA VIPR2 VLDLR VSIG2 VSTM2L VTI1A VTN VWA1 VWA8 VWC2 VXN WDR62 WDR90 WIPI1 WNK2 WNT9A WNT9B XIRP1 XIRP2 XK XPR1 YAF2 YJEFN3 YLPM1 YOD1 YY2 ZBTB47 ZBTB49 ZBTB5 ZBTB9 ZC3H8 ZCCHC4 ZCWPW2 ZFAND4 ZFHX2 ZFP1 ZFP30 ZFP57 ZKSCAN7 ZMAT1 ZMAT5 ZMYND12 ZNF195 ZNF205 ZNF213 ZNF23 ZNF236 ZNF250 ZNF253 ZNF256 ZNF280C ZNF302 ZNF331 ZNF334 ZNF345 ZNF346 ZNF385B ZNF404 ZNF41 ZNF415 ZNF418 ZNF433 ZNF441 ZNF446 ZNF461 ZNF462 ZNF469 ZNF483 ZNF491 ZNF536 ZNF548 ZNF550 ZNF551 ZNF554 ZNF555 ZNF563 ZNF564 ZNF565 ZNF568 ZNF57 ZNF571 ZNF578 ZNF610 ZNF625 ZNF660 ZNF669 ZNF678 ZNF681 ZNF692 ZNF697 ZNF713 ZNF714 ZNF763 ZNF77 ZNF772 ZNF774 ZNF787 ZNF789 ZNF805 ZNF81 ZNF821 ZNF827 ZNF829 ZNF835 ZNF836 ZNF841 ZNF850 ZNF853 ZNF883 ZNF91 ZNRF1 ZSCAN2 ZSCAN31 ZSCAN5A ZSWIM3 ZSWIM9 ZWINT
Column: 41467_2025_62593_MOESM4_ESM.xlsx-DEGs_in_fibrosis_region-FZ1_nonfib

Genes (1624): AADAT AASDH AASS ABCB4 ABCC10 ABCC8 ABHD17B ABHD3 ABHD8 ABRA ACAA2 ACACA ACADM ACAN ACBD3 ACE2 ACO1 ACO2 ACOT2 ACSF2 ACSS1 ACSS2 ACTL10 ACTL6A ACTMAP ACTR3B ACVRL1 ACYP2 ADAM8 ADAMTS13 ADAP2 ADCY1 ADCY5 ADD2 ADHFE1 ADI1 ADIPOQ ADM ADPRH ADPRHL1 ADRA1B ADRA2C ADSS1 AFAP1L1 AGER AGPAT4 AGTPBP1 AIF1L AIFM1 AK4 AKAP1 AKAP6 AKIRIN2 AKTIP ALAS1 ALDOA ALDOC ALKBH1 ALMS1 ALPK2 ALPK3 ALS2CL AMACR AMMECR1L ANAPC10 ANAPC13 ANGEL1 ANK3 ANKMY1 ANKRD2 ANKRD23 ANKRD33B ANKRD36B ANKS1A ANKS1B ANO5 ANXA2R ANXA3 AP4S1 APBA2 APLN APOBEC2 APOBEC3D APOOL ARAP2 ARAP3 AREG ARFGEF3 ARHGAP25 ARHGAP27 ARHGAP28 ARHGAP9 ARHGDIG ARHGEF9 ARK2N ARL4C ARL5B ARMH4 ARRDC4 ARSG ART3 ASAH2B ASB11 ASB5 ASIC1 ASIP ASMTL ASPA ASPG ASPM ATAD2 ATAD3C ATAT1 ATF1 ATL2 ATMIN ATOSB ATP13A3 ATP1A2 ATP1A3 ATP1B1 ATP6V1D ATP8A1 ATP8B4 ATPSCKMT ATXN1L AUH AURKA B3GALNT1 B4GALNT4 BAALC BAG3 BAG5 BAMBI BATF BBS2 BCAS2 BCDIN3D BCKDHB BCL11B BCO2 BCOR BCORL1 BDH1 BDP1 BEND3 BEND7 BEX1 BIN2 BIRC3 BIRC6 BMAL1 BMS1 BMX BNIP3 BOP1 BORCS6 BRAF BRCA1 BRF2 BRMS1L BRSK1 BRWD3 BSDC1 BTBD9 BZW2 C10orf71 C10orf88 C11orf21 C17orf113 C19orf18 C1QTNF9 C1orf226 C1orf53 C1orf74 C2orf92 C5orf46 C5orf63 C6orf136 C8orf48 CA2 CA3 CA4 CAAP1 CABLES1 CABLES2 CACNB2 CADPS CALHM6 CAMK2B CAMK2D CAP2 CAPN10 CAPN3 CAPN7 CARD11 CARD16 CASP8 CASQ2 CASTOR1 CASZ1 CAV2 CAV3 CAVIN4 CBARP CBFA2T3 CBLB CBX5 CCDC122 CCDC154 CCDC183 CCDC191 CCDC43 CCDC85C CCDC86 CCDC9 CCDC9B CCL21 CCL4 CCM2L CCNA1 CCNA2 CCNB1 CCNF CCNJL CCNT2 CCR10 CCS CD247 CD27 CD274 CD36 CD3D CD3E CD48 CD6 CD7 CD8A CD8B CD96 CDC23 CDC42SE1 CDC42SE2 CDC6 CDC7 CDH13 CDH2 CDK1 CDR2L CDT1 CEBPA CELSR2 CENPO CENPS CENPU CENPW CEP131 CEP152 CEP290 CEP295 CEP44 CEP57 CEP97 CERS4 CERS6 CFAP61 CFL2 CFLAR CHADL CHCHD3 CHD7 CHGB CHML CHODL CHRM2 CHTF18 CIAO3 CIDEC CISD1 CKAP2 CKMT2 CLASP1 CLCF1 CLEC12A CLGN CLOCK CLPX CLUH CMC2 CMTM5 CNBD2 CNOT11 CNTFR CNTN2 CNTNAP3B CNTROB COA5 COBL COG3 COIL COL22A1 COL23A1 COL28A1 COMMD1 COPS3 COQ3 COQ6 COQ8A COQ9 COX14 COX19 CPEB2 CPT1B CRADD CRCP CRLF3 CRYBG1 CRYGS CRYM CSAD CSF2RB CSNK2A2 CSRNP3 CSTF2 CTNNA3 CTNNAL1 CTNND2 CTR9 CTXND1 CUL2 CWC25 CXADR CXCL2 CXCR6 CYCS CYP26B1 CYP2J2 CYP46A1 CYP4B1 CYSLTR2 CYTIP DAND5 DAPK2 DARS2 DBF4 DBT DCAF15 DCAF6 DCP1A DENND11 DENND2C DEPDC5 DET1 DFFB DGAT2 DGKA DGLUCY DHRS11 DHX16 DHX32 DIPK1C DIRAS3 DKK2 DLG2 DMD DMPK DMWD DNAAF11 DNAJB5 DNAJC11 DNAJC16 DNAJC18 DNAJC6 DNALI1 DNHD1 DOCK10 DOCK3 DOCK4 DOHH DOK5 DOLPP1 DOP1A DORIP1 DPF3 DPH5 DPH7 DPY19L2 DPYSL4 DRC3 DRC4 DSN1 DSP DTD2 DTNA DTX3L DUSP19 DUSP26 DYNC2H1 E2F1 E2F3 EBNA1BP2 EDA EEF1AKMT1 EEPD1 EFCAB11 EFNA5 EFNB2 EGLN3 EHHADH EID2B EIF1B ELFN1 ELMO3 ELOVL2 ELP3 EMC1 EML2 ENAH ENAM ENOX1 ENPP5 ENTPD5 ENTR1 EOLA1 EOMES EPB41 EPB41L5 EPC2 EPHA4 EPHA7 ERBB4 ERP27 ESRRA ESRRG ETFRF1 ETV1 ETV4 EVI5L EXOC3L1 EXOC3L4 EXOC6B EXOSC9 EYA4 F3 FAAP24 FAM110A FAM110B FAM117A FAM124A FAM124B FAM161A FAM161B FAM180A FAM217B FAM221A FAM241B FAM3A FAM43B FAM76B FANCD2 FANCF FASTKD1 FASTKD4 FBF1 FBXL2 FBXL22 FBXL6 FBXO27 FBXO30 FBXO32 FBXO46 FCMR FCSK FDFT1 FEM1B FGF12 FGFBP3 FGGY FHL2 FHOD3 FIGNL1 FITM1 FITM2 FKBP3 FLYWCH1 FNBP1L FNDC4 FNTB FOXD3 FOXM1 FPGT FPR1 FRAT2 FRMD4A FRMD5 FSD2 FUZ FZD3 FZD5 GAB1 GABARAPL1 GABRE GADD45A GALNT15 GALNT17 GALNT6 GARIN1A GARIN2 GAS2L3 GATA2 GATB GATD3 GBA2 GCAT GCC1 GCH1 GCNT2 GDAP1 GET4 GFI1 GFM2 GFOD2 GGACT GIMAP6 GIMAP7 GINS2 GINS3 GJA3 GK5 GLDN GLI1 GLIPR1L2 GLRX GLRX2 GMIP GNRH1 GOLGA8B GOT1 GPAM GPAT3 GPATCH3 GPN2 GPR132 GPR157 GPR160 GPR162 GPR176 GPR22 GPR35 GPRASP1 GPT GRAMD1B GRAMD2B GRAMD4 GRAP GRB14 GREM1 GRIA3 GRM1 GSTM2 GTF3C1 GTPBP10 GTPBP8 GUCA1B GUCY1A2 GUCY1B1 GUF1 GULP1 GZMA GZMH GZMK H1-2 H2BC21 H3C6 HACD2 HAGH HAPLN2 HAUS8 HBEGF HCN2 HCN4 HDAC9 HDHD2 HDX HEBP2 HELB HEMK2 HHATL HHIPL1 HID1 HIF3A HINT3 HIVEP1 HIVEP3 HJV HK2 HLTF HMGA1 HOMER1 HOMER2 HPN HPRT1 HSDL2 HSPA2 HSPB3 HYAL1 IDH2 IDH3B IDNK IFRD1 IFT74 IFT81 IGHMBP2 IGSF1 IGSF5 IGSF9B IL12RB1 IL15 IL17RC IL2RB IL3RA ILDR2 IMMP2L INCA1 ING2 INHA INHBB INPP4B INSR INTS2 IP6K3 IPCEF1 IPMK IPO5 IQCC IQCJ-SCHIP1 IQGAP3 IRAK1BP1 IRX3 IRX4 IRX6 ISCA2 ISG20 ISOC1 ITCH ITGA7 ITGB1BP2 ITGB7 ITGB8 ITPRIP IVD JAZF1 JKAMP JMJD6 JRK JUP KALRN KANSL2 KAT5 KBTBD12 KBTBD3 KBTBD4 KCNC4 KCNE1 KCNH2 KCNIP2 KCNJ2 KCNJ4 KCNK3 KCNMB3 KCNQ4 KCNS1 KCTD21 KDM4C KIAA1586 KIF13B KIF17 KIF1B KIF22 KIFC2 KL KLC4 KLHL13 KLHL15 KLHL18 KLHL20 KLHL24 KLHL28 KLRB1 KPTN KRI1 KRIT1 KRT18 LAD1 LAMC2 LAMC3 LAPTM4B LAT LATS2 LCK LCLAT1 LCMT1 LCNL1 LDHD LEF1 LENG9 LEP LETM1 LGR5 LIAS LIMD1 LIME1 LIN7B LIN9 LIPT1 LLGL1 LMOD3 LPAR3 LPAR5 LPL LPXN LRATD1 LRIG1 LRIG3 LRR1 LRRC10 LRRC2 LRRC3 LRRC34 LRRC38 LRRC39 LRRC49 LRSAM1 LSM5 LTB LTN1 LYLDT1 LYNX1 LYRM1 LYRM4 LYRM9 LYSMD2 MACROD1 MAD2L1BP MAGI1 MAML3 MANEAL MAP2 MAP3K10 MAP3K11 MAP4K3 MAP6D1 MAPK4 MAPK8IP3 MARK1 MASP1 MATCAP1 MBLAC1 MCCC2 MCM9 MEAK7 MED15 MED23 MED31 MED7 MEGF9 METTL25 MFN2 MFSD11 MGAT3 MGME1 MGMT MICAL3 MICALL1 MICU3 MIEF2 MIS18A MISP3 MIX23 MKI67 MLC1 MLF1 MLIP MMACHC MMP11 MMP25 MMP9 MOB1B MOB4 MORN1 MOSPD1 MOV10L1 MPC1 MPND MPP3 MPP7 MPV17L MPV17L2 MRAS MROH7 MSI2 MSRA MSS51 MTERF3 MTF1 MTFR1 MTFR1L MTHFS MTHFSD MTIF2 MTMR12 MTRF1 MTUS2 MTX3 MUTYH MYADML2 MYBPC1 MYCL MYH14 MYH6 MYH7B MYL4 MYL5 MYL7 MYLIP MYLK3 MYO10 MYO18A MYO18B MYO9A MYOCD MYOM1 MYOM2 MYOM3 MYOZ1 MYPN N4BP3 NAA30 NABP1 NACC2 NALF2 NANOS3 NAP1L2 NARS2 NASP NAT1 NBEAL2 NBPF11 NCALD NCAM1 NCAPD3 NCAPG NCAPG2 NCBP2AS2 NCEH1 NCOR2 NDRG4 NDUFA8 NDUFAF1 NDUFAF4 NDUFAF5 NDUFAF7 NDUFB3 NDUFS2 NDUFS4 NEB NECAP1 NECAP2 NEDD4L NEIL1 NEK8 NEMP2 NEU3 NGF NGLY1 NHLRC2 NHS NHSL1 NIPSNAP3B NKD2 NKIRAS1 NLGN1 NLN NLRX1 NMRAL1 NMRK2 NNT NOAZFP NOL12 NOL6 NOS3 NOTCH2NLC NPB NPIPB4 NPTX2 NR3C2 NRARP NRG1 NRIP1 NSD1 NSD2 NSMCE2 NSUN2 NSUN5 NTF3 NTN1 NUBPL NUDCD1 NUDT17 NUDT19 NUDT2 NUDT4 NUDT6 NUDT7 OBSCN OCIAD1 OCIAD2 OGDH OGDHL OPRL1 ORC5 ORC6 ORMDL3 OSBP OSBP2 OSBPL11 OSCP1 OXCT1 OXCT2 OXSM P2RX1 P2RX3 PACRGL PACSIN1 PAIP2B PALMD PANK4 PAQR7 PAQR9 PARD6A PARD6B PARG PARN PATJ PAXIP1 PBLD PCDHB10 PCDHB11 PCDHB12 PCDHB13 PCDHB15 PCDHGA2 PCNA PCSK2 PCSK7 PDCL PDE1C PDE4C PDE4D PDE7A PDE7B PDHA1 PDIK1L PDK1 PDK2 PDZD2 PEBP4 PERP PEX1 PEX11G PEX7 PFAS PFKM PFKP PGAM2 PGBD4 PGBD5 PGM5 PHF20L1 PHF3 PHKA1 PHKG1 PHLDB2 PHRF1 PIERCE2 PIEZO2 PIGA PIGB PIGBOS1 PIGL PIGV PIGW PIK3C2B PIK3C3 PIK3CG PIM2 PIMREG PIP5K1B PITPNB PITPNC1 PIWIL4 PKIB PKP2 PLAAT1 PLAG1 PLCB1 PLCL2 PLCXD2 PLD6 PLEK PLEKHA5 PLIN1 PLLP PLPP6 PLPP7 PLXNA1 PLXNA4 PMM1 PMP2 PNMT PNP PNPLA4 PNPLA7 POLR1B POLR2D POLR2J3 POMGNT1 PON2 POPDC1 POPDC2 POPDC3 PPARD PPARG PPFIA4 PPIP5K1 PPL PPM1H PPM1K PPME1 PPP1R12B PPP1R13B PPP1R13L PPP1R14C PPP1R1A PPP1R1C PPP1R3A PPP1R3B PPP1R3C PPP1R3E PPP1R7 PPP1R9A PPP2R3C PPP2R5B PPP4R1 PPT2 PRAG1 PRC1 PRDM16 PRDM6 PRDX3 PRELID2 PREX1 PRF1 PRIMPOL PRKAA2 PRKCE PRKCZ PRKRA PRMT9 PROSER3 PROX1 PRPF18 PRR7 PRSS53 PRX PSMC3IP PSMD6 PTCH2 PTGER3 PTGES3L PTGR2 PTH1R PTPN11 PTPN20 PTPN22 PTPN3 PTPRK PTPRZ1 PUDP PUS10 PWWP3B PXDNL PYCR3 RAB11FIP4 RAB33B RAB3IP RAB43 RAB4B RABIF RAC2 RACGAP1 RAD51D RAD9A RAI1 RALGAPB RALGPS2 RANGAP1 RANGRF RAP1GAP RAP1GAP2 RAPGEF4 RAPSN RASD1 RASD2 RASGRP2 RB1 RBBP9 RBFOX1 RBM12B RBM15 RBM20 RBM24 RBM34 RBPMS2 RCAN1 RCAN2 RCBTB1 RCHY1 RCOR2 RD3L RDH5 REEP1 REEP6 REL RELCH RERE RETREG1 RETSAT RFC3 RFX2 RGS14 RHOF RICTOR RIMKLA RIMS4 RINL RIOX1 RIOX2 RIPK3 RLF RMC1 RMND1 RMP24 RNF10 RNF123 RNF150 RNF207 RNF215 RNF25 RNF26 RNF6 RNFT1 RNFT2 RNGTT RNMT ROM1 RORC RPAP1 RPF1 RRAS2 RRM2 RTL10 RTN4IP1 RUNX2 RUVBL1 RXYLT1 RYR2 RYR3 S100A2 S1PR1 S1PR4 SAA1 SACK1H SAMD10 SAMD12 SAMD3 SARDH SCAF4 SCAI SCGN SCML1 SCML4 SCN2B SCN5A SCNN1D SCUBE3 SCYL3 SDHA SEMA3A SEMA3D SEMA4B SEMA6C SENP6 SENP8 SERAC1 SERHL2 SERPINB8 SF3B4 SFRP5 SGCD SGCG SGSM1 SH3BGR SH3GL2 SH3YL1 SHC4 SHCBP1 SHMT1 SHPK SHQ1 SHTN1 SIK3 SIPA1L2 SIRAL1 SIRT5 SKAP1 SKIDA1 SKP2 SLC12A2 SLC14A1 SLC16A1 SLC16A12 SLC16A14 SLC16A7 SLC16A8 SLC17A9 SLC22A4 SLC24A2 SLC24A3 SLC25A16 SLC25A29 SLC25A30 SLC25A33 SLC25A35 SLC25A51 SLC26A4 SLC27A6 SLC29A2 SLC2A11 SLC2A4 SLC2A5 SLC2A6 SLC30A2 SLC33A1 SLC35D1 SLC35E4 SLC38A1 SLC38A3 SLC39A14 SLC41A1 SLC44A3 SLC45A1 SLC45A3 SLC45A4 SLC49A4 SLC4A3 SLC4A5 SLC52A3 SLC5A1 SLC6A8 SLC7A2 SLC7A6 SLC8A1 SLC9A5 SLCO4A1 SLF1 SLITRK4 SLU7 SMG1 SMG8 SMIM10L2B SMIM26 SMIM3 SMNDC1 SMPD2 SMPX SMYD1 SMYD2 SNAPIN SNTA1 SNX16 SOCS2 SORBS2 SPAG4 SPC24 SPEG SPEGNB SPHKAP SPIN2B SPN SPOCK2 SPRED2 SPTB SPTBN5 SPX SRBD1 SRCAP SRFBP1 SRGAP3 SRGN SRL SRPK3 SRRM4 SSC4D ST3GAL1 ST3GAL5 ST6GAL2 ST8SIA2 ST8SIA5 STAM STBD1 STK33 STMN1 STOML1 STOX2 STRADB STRIP2 STXBP4 STXBP6 SUCLG1 SUCO SUGT1 SULT1A3 SUPV3L1 SUSD5 SV2B SYCP2 SYDE2 SYNE2 SYNJ2 SYNM SYPL2 SYTL1 SYTL5 TACC2 TAF2 TAF5 TANC1 TARS3 TASP1 TATDN3 TAX1BP1 TBC1D19 TBC1D4 TBC1D7 TBCCD1 TBL3 TBX5 TBXA2R TCAIM TCF20 TCHP TEAD4 TEDC1 TENM2 TENT4B TEP1 TET2 TF TFPI2 TFRC THAP2 THSD4 TIGD1 TIGD6 TIMM8A TIPE3 TLCD1 TLNRD1 TMC4 TMC6 TMEM100 TMEM116 TMEM131L TMEM132C TMEM164 TMEM17 TMEM178B TMEM182 TMEM229B TMEM245 TMEM25 TMEM260 TMEM265 TMEM267 TMEM268 TMEM71 TMEM74B TMEM79 TMEM94 TMEM97 TMOD1 TMX2 TNFRSF11A TNFRSF11B TNIK TNNI3K TNNT1 TOGARAM2 TOMM34 TOP3A TOR1B TOX2 TP53INP2 TPO TPX2 TRABD TRAF2 TRDN TRIM13 TRIM33 TRIM39 TRIM45 TRIM55 TRIM63 TRIM7 TRIM73 TRIP13 TRIT1 TRMT10A TRMT10C TRMT9B TRNT1 TRPV4 TSEN34 TSG101 TSGA10 TSPAN2 TSPAN8 TTC21A TTC21B TTC39A TTF1 TTLL11 TTPAL TTYH1 TUBB3 TUSC3 TUT1 TUT7 TVP23B TXLNB TXLNG TYRP1 TYSND1 TYW1 UBAC1 UBE2H UBE3B UBE3C UBN2 UBR3 UBXN2A UFL1 UNC13D UNC45B UNG UPP1 UQCC4 UQCRHL URB2 USP13 USP20 USP24 USP28 USP51 USP54 UVRAG VANGL2 VAV1 VAV2 VCL VDAC3 VEZT VIPR1 VPS26C VPS29 VPS33A VPS37D VRK1 VSIG10 VSTM2L VTN VWC2 WASHC4 WDR12 WDR35 WDR36 WDR62 WEE1 WLS WNK2 WWOX XIRP1 XPR1 XRCC1 XRCC4 XTBD1 YAF2 YDJC YEATS4 YJEFN3 YOD1 ZAP70 ZBED8 ZBTB1 ZBTB25 ZBTB35 ZBTB39 ZBTB49 ZC3H12D ZC3HC1 ZCCHC3 ZCCHC4 ZCCHC9 ZDBF2 ZDHHC11B ZFAND4 ZFP2 ZFP30 ZFP62 ZFX ZIK1 ZKSCAN3 ZMAT1 ZNF100 ZNF101 ZNF112 ZNF143 ZNF155 ZNF17 ZNF175 ZNF181 ZNF2 ZNF202 ZNF213 ZNF250 ZNF273 ZNF287 ZNF302 ZNF319 ZNF324 ZNF331 ZNF33B ZNF341 ZNF367 ZNF382 ZNF391 ZNF407 ZNF415 ZNF433 ZNF439 ZNF442 ZNF443 ZNF467 ZNF471 ZNF473 ZNF483 ZNF500 ZNF511 ZNF519 ZNF528 ZNF529 ZNF530 ZNF541 ZNF547 ZNF550 ZNF554 ZNF562 ZNF563 ZNF569 ZNF585A ZNF586 ZNF595 ZNF600 ZNF606 ZNF611 ZNF614 ZNF615 ZNF626 ZNF641 ZNF658 ZNF670 ZNF671 ZNF684 ZNF700 ZNF709 ZNF710 ZNF711 ZNF727 ZNF738 ZNF772 ZNF783 ZNF786 ZNF789 ZNF790 ZNF791 ZNF8 ZNF813 ZNF814 ZNF816 ZNF836 ZNF844 ZNF888 ZNG1A ZNG1B ZSCAN16 ZSCAN25 ZSCAN32 ZSCAN9 ZSWIM7 ZWILCH ZWINT ZYG11B
Column: 41467_2025_62593_MOESM4_ESM.xlsx-DEGs_in_fibrosis_region-FZ2_nonfib

Genes (305): ABCC11 ACTA2 ACTG2 ADAM9 ADGRE5 ADH1B ADIPOQ AGR3 AHSP AIF1 AKR1C3 ALDH1A3 ANKRD28 ANKRD29 ANKRD30A APOBEC3A APOC1 AQP1 AQP3 AR AVPR1A BACE2 BANK1 BASP1 C1QA C1QC C2orf42 C5orf46 C6orf132 CAV1 CAVIN2 CCDC6 CCDC80 CCL20 CCL5 CCL8 CCND1 CCPG1 CCR7 CD14 CD163 CD19 CD1C CD247 CD27 CD274 CD3D CD3E CD3G CD4 CD68 CD69 CD79A CD79B CD80 CD83 CD86 CD8A CD9 CD93 CDC42EP1 CDH1 CEACAM6 CEACAM8 CENPF CLCA2 CLDN4 CLDN5 CLEC14A CLEC9A CLECL1 CLIC6 COXFA4L2 COXFA4L3 CPA3 CRHBP CRISPLD2 CSF3 CTH CTLA4 CTSG CTTN CX3CR1 CXCL12 CXCL16 CXCL5 CXCR4 CYP1A1 CYRIA CYTIP DAPK3 DERL3 DMKN DNAAF1 DNTTIP1 DPT DSC2 DSP DST DUSP2 DUSP5 EDN1 EDNRB EGFL7 EGFR EIF4EBP1 ELF3 ELF5 ENAH EPCAM ERBB2 ERN1 ESM1 ESR1 FAM107B FASN FBLIM1 FBLN1 FCER1A FCER1G FCGR3A FGL2 FLNB FOXA1 FOXC2 FOXP3 FSTL3 GATA3 GJB2 GLIPR1 GNLY GPR183 GZMA GZMB GZMK HAVCR2 HDC HMGA1 HOOK2 HOXD8 HOXD9 HPX IGF1 IGSF6 IL2RA IL2RG IL3RA IL7R ITGAM ITGAX ITM2C JUP KARS1 KDR KIT KLF5 KLRB1 KLRC1 KLRD1 KLRF1 KRT14 KRT15 KRT16 KRT23 KRT5 KRT6B KRT7 KRT8 LAG3 LARS1 LDHB LEP LGALSL LIF LILRA4 LPL LPXN LRRC15 LTB LUM LY86 LYPD3 LYZ MAP3K8 MDM2 MEDAG MKI67 MLPH MMP1 MMP12 MMP2 MMRN2 MNDA MPO MRC1 MS4A1 MUC6 MYBPC1 MYH11 MYLK MYO5B MZB1 NARS1 NCAM1 NCOR2 NKG7 NOSTRIN NPM3 OCIAD2 OPRPN OXTR PCLAF PCOLCE PDCD1 PDCD1LG2 PDE4A PDGFRA PDGFRB PDK4 PECAM1 PELI1 PGR PIGR PIM1 PLD4 POSTN PPARG PRDM1 PRF1 PTGDS PTN PTPRC PTRHD1 RAB30 RAMP2 RAPGEF3 REXO4 RHOH RORC RTKN2 RUNX1 S100A14 S100A4 S100A8 SCD SCGB2A1 SDC4 SEC11C SEC24A SELL SERHL2 SERPINA3 SERPINB9 SFRP1 SFRP4 SH3YL1 SLAMF1 SLAMF7 SLC25A37 SLC4A1 SLC5A6 SMAP2 SMS SNAI1 SOX17 SOX18 SPIB SQLE SRPK1 SSTR2 STC1 SVIL TAC1 TACSTD2 TCEAL7 TCF15 TCF4 TCF7 TCIM TCL1A TENT5C TFAP2A THAP2 TIFA TIGIT TIMP4 TMEM147 TNFRSF17 TOMM7 TOP2A TPD52 TRAF4 TRAPPC3 TRIB1 TUBA4A TUBB2B TYROBP UCP1 USP53 VOPP1 VWF WARS1 ZEB1 ZEB2 ZNF562
Column: 41467_2025_62593_MOESM7_ESM.xlsx-Fig_2-Figure_2b_Mean_expression_lognormalized_of_genes_in_each_cluster; 41467_2025_62593_MOESM7_ESM.xlsx-Fig_2-Unnamed_8; 41467_2025_62593_MOESM7_ESM.xlsx-Fig_2-Figure_2c_Quantitative_comparision_bewteen_Thor_and_other_methods_in_breast_cancer_data; 41467_2025_62593_MOESM7_ESM.xlsx-SuppFig_7-Source_Data_for_quantitative_comparision_bewteen_Thor_and_other_methods_in_breast_cancer_data_Supplemenentary_Figure_7a

Genes (30): ATF4 CTNNB1 DNMT1 EGR2 ETS1 ETS2 EZH2 FOS FOSB FOXA3 FOXC1 GCM1 GLI3 HES1 HMGA1 HTATIP2 ID1 IRF1 IRF8 MYB NFE2L3 RARA SMAD3 SNAI2 SPI1 SPIB STAT4 TOX3 TWIST1 TWIST2
Column: 41467_2025_62593_MOESM7_ESM.xlsx-Fig_3-Source_Data_for_TF_activities_mean_scores_between_fibrotic_and_non-fibrotic_regions_Figure_3e

Genes (56): ACTA2 ACTG2 ADGRG2 ADORA3 ARHGAP40 C11orf96 C12orf56 C12orf75 CCDC172 CCDC3 CELA2B CHGA CNR2 CRABP2 CSRP1 DKK2 FOS FOSB FOXC1 GLYAT ID4 ITGA8 ITGB4 ITIH3 KCNT2 KISS1R KRT71 LGALS16 LGR6 LMOD1 MRGPRE MUSTN1 MYH11 MYLK NTRK3 OR2T6 OR51A4 OR6C2 PCK1 PDZD7 PLA2G2A PLIN1 RAB36 RIMS3 SCTR SEPTIN3 SERPINA3 SERPINI2 SLC17A4 SLC35A2 STRA8 TAGLN TGM6 TSGA13 TSSK4 VASN
Column: 41467_2025_62593_MOESM7_ESM.xlsx-Fig_4-Figure_4b; 41467_2025_62593_MOESM7_ESM.xlsx-SuppFig_19-Unnamed_3

Genes (362): ABCA10 ABCA12 ABHD15 ABI3BP ACADSB ACAP1 ACKR1 ADCY2 AGER AIM2 AKR1C2 ALX4 AMPD1 ANKRD35 AP1M2 APLNR ARNT2 ASB2 ASIC1 ATL1 ATOH8 ATP2B1 BACH2 BANK1 BHMT2 BKGD BLK BLVRB BNIP3 BTNL9 BUB1B C2CD4A C4BPB C7 CAMK4 CASP14 CBFA2T3 CCDC17 CCDC69 CCL19 CCL20 CCL21 CCL22 CCL24 CCR4 CCR7 CD27 CD28 CD38 CD3D CD3E CD3G CD40LG CD6 CD79A CD79B CD8A CD96 CDC6 CDIP1 CDKL4 CHMP4A CHMP4C CHMP7 CIAO3 CITED2 CKB CLEC3A CLEC4E CNKSR3 COXFA4L3 CPEB1 CSF2RA CSRNP3 CST7 CXADR CXCL13 CXCL8 CXXC4 CYP19A1 CYP4Z1 CYP51A1 CYP7B1 DAPK2 DDIT4 DDX50 DENND5B DEPDC5 DGKA DGKG DTHD1 DUSP2 EGLN1 EGLN3 EIF2S3B ENHO ENO3 EOMES ERG28 ETNK2 EXOC3L4 EXOG EZH1 F10 F2RL2 F5 FAM117A FAM162A FAM167A FAM184A FAM199X FAM240A FANCC FBXO27 FBXO41 FCMR FCN1 FCRL1 FCRL3 FGF2 FIGN FLT3LG FOXS1 FRZB FSCN1 GALNT16 GALNT17 GALT GLI1 GNG2 GNGT1 GNL2 GPATCH11 GPR174 GPR19 GRIN3A GZMM H1-3 HAX1 HIF3A HLA-DOA HLA-DQA1 HMOX2 HPS4 ICAM2 ICOS IDH3B IDO1 IDO2 IFRD1 IFT172 IFT88 IGFBP2 IGFLR1 IGFN1 IGIP IL16 IL18R1 IL2RB IL2RG IL7 INMT ITM2A ITSN2 JARID2 JCHAIN KCNAB3 KCND3 KCNJ11 KCNMA1 KDM2B KEL KIF5C KLK4 KLRG1 KLRK1 KMT5A LAMP3 LEP LGALS4 LIAT1 LILRB4 LMNTD2 LRRC40 LRRK2 LTB LY75 MAL MAP3K3 MAP4K1 MFSD6L MINDY2 MMP9 MPL MS4A1 MSL2 MT3 MTOR MVD MYB NAP1L3 NCAM1 NCAPG NCR3LG1 NDNF NELFB NELL2 NFIL3 NGB NGFR NIBAN3 NLRP14 NMB NMU NPFF NR4A2 NR6A1 NSD2 OLFM1 OSBP2 P2RX2 P2RX5 PAOX PCDH20 PCYT2 PDCD1 PDK1 PDK3 PEAR1 PIK3IP1 PIP PLA2G4F PLA2G5 PLCL2 PLD4 POLD2 POU2F2 POU5F1B PPIL4 PREX2 PRRT3 PSTPIP1 PTGDS PTK2B PTPRT RAB39B RASGRP1 RASGRP2 RBMS1 RBP5 RHOF RHOH RIIAD1 RIOX2 RIPOR2 RXFP1 RYR2 S100A8 SAA1 SAA2 SCAF1 SCAP SCARA5 SCFD1 SCLY SCYL3 SDK1 SELE SELL SEMA4F SEPTIN1 SERP2 SH2D1A SH2D2A SHD SHISA8 SHISAL1 SIT1 SLA2 SLC16A6 SLC26A4 SLC2A1 SLC5A1 SLC9B2 SLCO5A1 SLIT2 SMPD4 SNAI3 SNPH SNX22 SOD2 SOWAHC SOX18 SOX7 SPIB SPNS2 SPTBN4 SSRP1 ST8SIA6 STAB2 STAC2 SUPT3H SUPV3L1 SYNE1 TACR1 TAGAP TBC1D10C TBP TBX21 TCF7 TCL1A TGFBR3 TH THEMIS THSD7A TIGD1 TIGIT TIMD4 TIMM17B TIMM23 TLR10 TMC8 TMEM100 TMEM272 TNF TNFAIP3 TNFRSF13B TNFRSF1B TNFRSF9 TNIP3 TNNT2 TNRC6C TRAF1 TRAF3IP2 TRAF3IP3 TRIB3 TRPV6 TSPAN12 TSPAN7 TTC16 TTLL3 TTN TTYH2 TVP23A TZMP1 UBE2C USP19 UST UTP14A UTS2 VHL VIPR2 VN1R1 VSIR WSCD1 XCR1 XPNPEP2 ZAP70 ZC3H12D ZNF138 ZNF175 ZNF768
Column: 41467_2025_62593_MOESM7_ESM.xlsx-Fig_6d-Differentially_expressed_genes_in_each_tumor_region

Paper: PMC12325965 (part 5 of 7)
